Paper: PMC8200558
Gene lists read by software from the paper's tables and supplementary files (Rummagene). Names were converted to human gene symbols, whatever the organism studied; row order is not kept.

Column: Table_1.XLSX-CHD-Congenital_cardiac_malformations
Caption: on all OMIM morbid genes (~4,200 genes); all gene panels used are listed in **Supplementary Table 1**  Click here for additional data file
Genes (325): RASA1 SOX2 LZTR1 KCNJ2 MYCN MAP2K2 IFIH1 NPHP1 JARID2 AXIN1 CDK13 DHCR7 TMEM70 CD96 NAA15 ZMYM3 PEX1 SMARCA2 SGCD UBR1 NSD1 SNIP1 PRKG1 RERE RAI1 NOTCH2 LZTFL1 ACTB KMT2D MAP3K7 GATA6 PPP1CB YY1AP1 FBN1 ROCK2 ODAD2 INVS ZMYND10 ADAMTS5 MGP MCTP2 SMC1A CEP57 FKTN MYH11 SHROOM3 SEC24C GGCX ODAD1 OPA3 EDNRA NPHP4 FLT4 FBLN5 PRKD1 GLI3 PROX1 NR2F2 SMAD6 EHMT1 NRP1 ADK HAAO ZFP57 KDM6A TGFBR1 ACVR2B PORCN ENG TGFBR2 MKKS ARHGAP31 DTNA ALDH18A1 MAPK1 DNAH5 PKD1L1 USP9X NOTCH1 PITX2 PKP2 WNT5A DNAAF11 B3GAT3 TBL1Y CTCF DNAI1 STRA6 AXIN2 HGD CHST14 COL1A2 CBL GNPTG ADNP ARL2BP TAF2 FOXF1 DOCK6 ACVR1 GATA4 MID1 SPECC1L CRELD1 PDIA2 HOXA1 ZNF148 CENPF MYH7 DNAAF4 ARID1A TGFB3 CFAP53 IRX1 MESP1 PRDM1 TBX3 MED12 SHOC2 KANSL1 KRAS FOXC1 POFUT1 SMARCA4 SEMA3E MFAP5 C12orf57 UVRAG CHRNG CHD4 DNAAF19 IDUA HRAS CCNQ GLB1 PTPN11 MAML1 ZIC3 MEF2C SMARCE1 ESCO2 NAA10 FGFR2 ACAD9 CIMAP3 HAND2 CHST3 WDPCP ANKS3 GJA1 JAG1 MAML2 SPAG1 KYNU FOXE3 BBS2 ADAMTS10 CEP290 NIPBL ROR2 DNAAF2 LEFTY2 AMER1 FBN2 MEOX1 VCAN PPL NPHP3 RTTN ZEB2 SOX9 GPC3 DAND5 GDF6 SALL4 ASXL1 LEFTY1 MATR3 POGZ TFAP2B PRRX1 RIT1 HCCS NEK8 DNAAF1 SGO1 MYH6 ANKRD11 RPS6KA3 PRDM6 KDM5B CITED2 AHI1 CCDC39 CCBE1 NOS3 SALL1 FLNB ACTC1 RAB23 SLC2A10 SMAD2 DNAH11 BCOR NF1 EVC2 RREB1 ELN RAF1 KAT6B EPHB4 DNAL1 BRAF PLD1 NR1D2 FLNA ROBO1 MEIS2 SOS2 EP300 DNAAF3 MYLK NRAS HAND1 ABCC9 GALNT11 NEK2 RBFOX2 FOXH1 ROBO4 NKX2-5 SMARCB1 SEMA3D B3GALT6 DDX3X CCDC22 EFTUD2 NFE2L2 LMNA ANKS6 EFEMP2 EGFR RPL26 UFD1 RBM10 DCHS1 FOXC2 CCDC40 FOXL1 CREBBP MAT2A TAB2 GATA5 MIB1 TLL1 TBX2 MKS1 GDF1 TGFB2 NME8 AHNAK RBM8A NEK1 LOX NKX2-6 ACTA2 HES7 ADAMTSL2 MMP21 TBX1 RIGI KRT13 ADAM17 TBX20 ASAH1 ZFPM2 CFC1 ACVRL1 NODAL TGDS TPM1 NUP188 TBX5 SH3PXD2B SKIC3 ALDH1A2 SESN1 SOX11 PBX1 CHD7 WT1 JMJD1C GANAB GJA5 TALDO1 WASHC5 DNAI2 RIPPLY2 COL3A1 DLL4 SULF1 PDSS1 ODAD3 EVC SMG9 LTBP2 DNAAF5 MAP2K1 UBE2A SH2B1 MED13L CAD VANGL1 SRCAP DNAH6 FOXP1 NFATC1 IFT122 HEY2 IRX5 GPC6 SMAD4 MEGF8 SOS1 SMAD3

Column: Table_1.XLSX-Heterotaxy-Heterotaxy
Caption: on all OMIM morbid genes (~4,200 genes); all gene panels used are listed in **Supplementary Table 1**  Click here for additional data file
Genes (94): ANKS3 TGFBR2 GATA6 FOXH1 NODAL SPAG1 UVRAG SHROOM3 MMP21 WNT5A ZIC3 NPHP4 PRDM1 SMARCE1 ANKS6 CITED2 ODAD3 ODAD2 VANGL1 ROR2 PKD1L1 DNAAF5 NEK2 DNAAF4 RTTN TTC8 UBR1 NUP188 LEFTY2 ACVRL1 PRRX1 PKD2 INVS SMARCA4 CEP290 SOX9 SMARCA2 NOTCH1 BCOR CFAP53 LEFTY1 HES7 NME8 DNAL1 CRELD1 DNAH11 CCDC39 IRX1 ARL2BP RAI1 NKX2-6 NEK8 TBX20 ISL1 NAA15 DNAAF19 DNAAF2 SMARCB1 GALNT11 DNAAF1 GDF1 FKTN RIPPLY2 SEMA3D DNAI1 DNAAF11 LZTFL1 ACVR2B NFATC1 MEGF8 MED13L SMAD2 NPHP3 DAND5 ROCK2 DNAH6 ZMYND10 AHI1 DNAAF3 DNAH5 GEN1 SESN1 KDM5B CAD CIMAP3 ODAD1 PITX2 DNAAF6 CFC1 NKX2-5 CCDC40 DNAI2 GJA1 BBS2

Column: Table_1.XLSX-DCM-Cardiomyopathy_in_children
Caption: on all OMIM morbid genes (~4,200 genes); all gene panels used are listed in **Supplementary Table 1**  Click here for additional data file
Genes (326): NPPA TNNC1 SHOC2 MYL2 SYNE1 FANCB BAG3 NEU1 PPCS MYLK2 SLC22A5 JUP EMD COG7 HBB PRKAG2 COA6 CAV3 SELENON ARSB GNPTAB COA5 IGF2 SKI BRAF HRAS SLX4 AGL SLC25A4 GJA5 ATPAF2 KIF20A SOD2 GNS COX20 GATC SCN5A PPARG NDUFB3 PCCA LAMP2 RAF1 COQ2 PEX3 ALPK3 ALG1 SNAP29 FKRP TPM1 ILK PEX5 PCCB PTPN11 FANCA NDUFS2 ABCC9 ISL1 CPT1A ACTC1 PDLIM3 TGFB1 TSFM PEX1 TPM3 AGPAT2 D2HGDH FASTKD2 FANCC CAVIN4 WFS1 PEX12 HAMP COX14 MLYCD FHL1 KCNH1 RMND1 FANCI FOS PLEKHM2 GATB BRCC3 DCAF8 FBXL4 SLC2A10 PEX6 NSD1 PEX11B MYOZ2 DCHS1 NDUFAF4 FXN GPR101 TEAD1 COL7A1 HGSNAT CPT2 SGSH PEX10 FOXD4 AGK DPM3 MYH6 PET100 ERBB3 SDHD ACTN2 SCO1 CHKB SLC25A20 PEX7 NAGA TACO1 ALMS1 HFE GMPPB PEX19 ANKRD11 FBN1 TGFB3 SYNE2 CSRP3 CAV1 GBE1 NAGLU BOLA3 NDUFV1 NEXN PEX13 TIMM50 FLNC DLD EPG5 HADHB ITGB1BP2 DMD HSD17B10 NF1 PSEN2 IDH2 PGM1 GYS1 LDB3 ALG6 TNNI3 GEN1 PEX26 NUBPL AIP PNPLA2 DSP FANCM NDUFA1 PKP2 BRIP1 ACAD9 NDUFV2 MRPL3 JPH2 NDUFS1 ANKS6 BSCL2 SGCA BRCA2 TERT TUFM HPS1 DES ATP6V1B2 FTO GPC3 GET3 TMEM126A ACADS HCCS TTPA GSN NKX2-5 MIB1 XPNPEP3 MYH7 POMT1 CASQ1 KCNH2 SOS1 LAMA4 MYBPC3 SCARB2 TNNI3K RIT1 LEMD2 FIG4 ENPP1 FLNA FANCE MTCP1 FKTN PLN DSG2 MRPL44 COX7B COA8 NDUFAF2 RAD51C COX10 VCL TMPO DOLK NDUFB9 ANKRD1 MTO1 SLC19A2 RET ACTA1 DSC2 YARS2 GATAD1 HADHA PRPS1 FOXRED1 CALR3 SGCD DMPK NDUFS3 POU1F1 TRNT1 TCAP PIGT GAA CDKN1C PEX14 NRAS MYOZ1 ELAC2 UBR1 DNAJC19 CISD2 MAP2K2 ERCC4 FANCF TPI1 ABCC6 IDUA MRPS22 XK GLB1 PRDM16 RAB3GAP2 TTR TXNRD2 HADH DYSF BBS2 TMEM43 MAP2K1 FAH NDUFAF5 CAP2 KLF1 NDUFAF3 EYA4 BCS1L UBE2T RYR2 HCN4 MYOT HJV NDUFAF1 COX6B1 GLA GNAS LIAS SDHA CTNNA3 SLC25A3 MYL3 TBX20 AARS2 CRYAB PMM2 NDUFS4 ACADVL ADCY5 PALB2 SGCB TTN PDGFRA CHRM2 RBCK1 ANO5 FANCG HSPB6 VPS13A COQ4 AHCY PEX2 MYPN NONO NDUFS6 NDUFB11 SCO2 FANCL DTNA RBM20 GTPBP3 NDUFA11 TNNT2 ATP5F1E PSEN1 MMUT LMNA MGME1 KRAS PEX16 GATA4 PHYH TMEM70 SDHAF1 ACAD8 POLG FHL2 PLEC NEBL QRSL1 FANCD2 SPEG

Column: Table_1.XLSX-MYO-Myoclonus_children
Caption: on all OMIM morbid genes (~4,200 genes); all gene panels used are listed in **Supplementary Table 1**  Click here for additional data file
Genes (93): NEU1 MFSD8 TH GLRB CNTN2 ASAH1 CYP27A1 SCARB2 CLN3 TPP1 CDKL5 CSTB PSAP MECP2 GNAO1 NPC2 ATP7B PIGA PPT1 NPC1 RNASEH2C GLRA1 NHLRC1 PANK2 RPS6KA3 BRAT1 CACNB4 PRICKLE1 SGCE RNASEH2A FOLR1 STXBP1 AMT CAMTA1 KCNC1 RNASEH2B CARS2 CHD2 ANO3 DNAJC6 CLCN2 CLN5 DNAJC5 FOXG1 GLDC GFAP GCSH ADCY5 SCN1A ARHGEF9 CLN8 PRKCG POLG TBC1D24 HEXA SCN9A HEXB SAMHD1 KCNC3 GEN1 SLC6A1 CASR EFHC1 SLC2A1 CERS1 SLC6A5 GABRA1 ATM PCDH19 CLN6 KCTD7 KCND3 CACNA1A GBA1 SACS SCN8A GABRG2 CACNA1B GABRD EIF2B5 ATP13A2 NKX2-1 SCN2A RELN KCTD17 COQ8A KMT2B TREX1 UBE3A ATP7A GALC EPM2A GOSR2

Column: Table_1.XLSX-EPI_-_BFNC-Benign_familial_neonatal_infantile_convulsions
Caption: on all OMIM morbid genes (~4,200 genes); all gene panels used are listed in **Supplementary Table 1**  Click here for additional data file
Genes (6): KCNQ2 KCNQ3 TBC1D24 PRRT2 SCN2A GEN1

Column: Table_1.XLSX-EPI_-_EIEE-Early_Infantile_Epileptic_Encephalopathy_EIEE_EE
Caption: on all OMIM morbid genes (~4,200 genes); all gene panels used are listed in **Supplementary Table 1**  Click here for additional data file
Genes (76): SZT2 SCN1B GABRB2 GRIN2D ALG13 ZEB2 AP3B2 ST3GAL3 SYNJ1 PCDH19 STX1B ATP1A3 CDKL5 SYNGAP1 PNPO KCNA2 GABRB3 ARX PLCB1 SLC19A3 UBE3A PURA UBA5 GRIN1 MDH2 SCN8A WDR45 FOXG1 SPTAN1 MEF2C FRRS1L POLG PSAT1 STXBP1 ST3GAL5 DENND5A SCN2A MOCS1 HDAC4 HCN1 WWOX GABRA1 EEF1A2 TBCE KCNB1 TBC1D24 SLC13A5 KPNA7 KCNT1 ARHGEF9 CHD2 RANBP2 SLC35A2 GPHN GABRA3 DOCK7 YWHAG SLC25A22 HNRNPU DNM1 SLC12A5 SLC6A1 MOCS2 SCN1A MECP2 GRIN2A AARS1 GEN1 GNAO1 KCNQ2 PSPH NRXN1 SIK1 GRIN2B PNKP ALDH7A1

Column: Table_1.XLSX-NEURO-Joubert_like_disorders
Caption: on all OMIM morbid genes (~4,200 genes); all gene panels used are listed in **Supplementary Table 1**  Click here for additional data file
Genes (46): GEN1 MKS1 TCTN2 TMEM107 GLI3 TCTN3 NPHP4 CC2D2A B9D1 CSPP1 INPP5E PDE6D ARMC9 CEP104 TTC21B CPLANE1 CELSR2 SUFU TMEM237 NPHP3 EXOC8 KIF7 OFD1 TCTN1 PIBF1 ARL3 C2CD3 MKKS KIAA0753 CEP41 TMEM17 KATNIP TMEM67 KIAA0586 NPHP1 RPGRIP1L CEP120 TMEM138 AHI1 B9D2 ZNF423 TMEM216 TMEM231 CEP290 POC1B ARL13B

Column: Table_1.XLSX-MDL-Cholestasis_acute_liver_failure
Caption: on all OMIM morbid genes (~4,200 genes); all gene panels used are listed in **Supplementary Table 1**  Click here for additional data file
Genes (103): CYP27A1 VIL1 HADHA PEX10 MPV17 PEX13 CFTR GEN1 TRMU NPC1 POLG AP1S1 IFT172 IFT140 SLC40A1 IFT43 PEX2 SCO1 VPS33B PEX6 ABCB4 HAMP JAG1 CYP7B1 ADK TFR2 GBE1 ABCC2 UGT1A1 IFT54 MYO5B GFM1 ALDOB POMC DHCR7 AMACR TGIF1 VIPAS39 TALDO1 GALT PEX3 HSD17B4 UBR1 ATP8B1 COG7 IARS1 ACOX2 PEX7 NPC2 CLDN1 PEX11B GPR161 PEX5 SC5D PKHD1 CFC1 HNF1B NOTCH2 PEX1 ABCB11 PEX16 CEP83 FH PEX19 KMT2D GLIS3 GBA1 AKR1D1 NPHP3 ANKS6 SLC25A13 FECH PKD1L1 FAH BCS1L ETFDH PEX12 BAAT ATP7B EPHX1 BLVRA ALG8 INVS NBAS PEX14 DGUOK AHCY NR1H4 CDON LARS1 HFE DCDC2 SERPINA1 SHH PEX26 HSD3B7 TJP2 RFX6 PROKR2 ABCD3 INSR SKIC3 SMPD1

Column: Table_1.XLSX-PAH-Pulmonal_arterial_hypertension
Caption: on all OMIM morbid genes (~4,200 genes); all gene panels used are listed in **Supplementary Table 1**  Click here for additional data file
Genes (9): ENG KCNK3 CAV1 ACVRL1 TBX4 GEN1 SMAD9 BMPR2 EIF2AK4
